Gene lists read by software from the paper's tables and supplementary files (Rummagene). Names were converted to human gene symbols, whatever the organism studied; row order is not kept.

Genes (5): TCEA1, SERPINE2, IL17A, IL17F, TLR4
Column: biomedicines-12-02144.nxml-Table_4-Variables

Paper: PMC11430745
